Paper: PMC3765828
Gene lists read by software from the paper's tables and supplementary files (Rummagene). Names were converted to human gene symbols, whatever the organism studied; row order is not kept.

Column: 1471-244X-13-213.nxml--Genes
Caption: the analysis of the PFC. Details of these 11 genes are highlighted in Table **2**  Summary results of 11 significant differentially expressed genes in bipolar disorder with a false discovery rate q-value < 0.05ALDH1L1DCP2DZIP1ETS2EVI2BFERMT2FKBP5LPIN1TUFT1UGT8WFS1
Genes (11): UGT8, ETS2, WFS1, ALDH1L1, LPIN1, TUFT1, DCP2, EVI2B, FKBP5, FERMT2, DZIP1

Column: 1471-244X-13-213-S2.xlsx-Sheet1-genes; 1471-244X-13-213-S2.xlsx-Sheet1-genes_1; 1471-244X-13-213-S2.xlsx-Sheet1-genes_2
Caption: Figure **2**  Additional file 2Results of 382 differentially expressed genes. Details of 382 genes identified as differentially expressed with a regression beta estimate = ±0.1, equivalent to fold change (FC) > 1.07 (up-regulated) or FC < −1.07 (down-regulated) with p-value < 0.05 from the three mega-analyses: 191 in any brain region, 160 in the PFC, and 118 in the hippocampus; 80 of these were identified in more than one mega-analysis  Click here for file
Genes (365): NIBAN1, DNAJB1, RYR3, MX1, RHOBTB3, GALNT16, PCDH8, MCM6, SLN, TMEFF2, CNTN3, CACNA1G, GRAMD1C, CD74, ST18, C3, C1QB, FBXO16, PDLIM1, NPTX2, MLKL, DDIT3, ZNF516, TP53BP2, TMCC3, CFLAR, ERBB3, ZNF32, CABLES1, MRPL21, ELMO1, TOX3, ATP23, KCNMB1, PBX3, NEUROD6, MTUS2, RNF182, SLC25A13, NETO2, IFT74, PRIMA1, SERPINE1, STON2, FOS, PPP1R1B, MYT1, GPRC5B, F13A1, GPR88, POU2AF3, ETS2, FGF18, NEUROD1, DCAF17, PYCARD, ARHGDIB, LAPTM5, LURAP1L, SGCD, BHLHE40, CRYZ, MICAL2, SLC38A2, RCOR1, CNKSR3, TYROBP, P2RY13, CCDC28A, DUSP4, PALLD, ZNF451, GSTM5, GTF3A, BCL6, UQCR11, RERG, DUSP10, DHRS1, SOX9, PPIC, SERPINB1, EDN3, AQP4, APOC1, SHMT2, SEC61G, GRIK2, PTPRC, CNDP1, LY6H, MYBL1, MASP1, ATP5PD, PROM1, PRODH, THNSL2, TTLL11, LY86, HNMT, EFEMP1, MT1H, FERMT2, NR4A2, IFI27, OPN1SW, PNO1, AGA, DEPDC7, CX3CR1, PEG10, SDS, SLC14A1, NECTIN3, CHAC2, CAV2, NPY, SCGN, RASSF3, MGST1, CIRBP, CRHBP, TRIM59, DLL1, CKS1B, ARHGEF26, SPATA2L, ABCA8, LBH, ZNF502, TARS1, DPYD, SERTM1, ALDH1L1, TRABD2A, HPCA, CCNA1, RHBDL3, ZNF266, OLFML3, DCBLD1, PRSS23, ATP5MF, SLCO1A2, A2M, SST, RASA4, NSA2, RGS1, SLC26A4, CPVL, LPAR6, NR2F2, EVI2B, DOCK9, EVI2A, KLF4, ITGB4, DUSP6, HMGB2, CRH, SLC1A3, ELAVL2, TMEM100, GIMAP6, ST8SIA2, F3, CKS2, DNAJA1, CXCR4, MYT1L, DIRAS2, CLCA4, DHCR24, FSTL5, HSPB1, SLC16A5, KCNJ6, ABHD12, GCH1, HES4, NMU, FAM222A, CLEC3B, SLC16A7, ALOX5AP, ANKDD1A, BTG3, H1-2, ALDH1A1, NPL, SDC3, CHDH, FAM107A, PRR5L, IFI44L, IL6, MSI2, DCP2, LIN52, FRZB, C3AR1, SOX2, SLC4A7, FKBP5, ITPKA, DZIP1, CEP295, CAPN3, LPIN1, TXNL4A, FAT4, ETNPPL, CDC7, LYPD8, TAL1, GPR37, MAFK, ABCG2, WFS1, NID2, PLPP2, EPHB6, TUFT1, NEURL1B, SLC16A9, IL17RB, EIF1B, OXR1, BAIAP3, PAPLN, KLF2, BTG1, CD53, PNOC, CCND1, GFRA1, PDK4, TIMM17A, CYFIP2, TNFSF10, CACNA1C, AGL, GMNN, KRABD4, BARX2, CSF1R, PKIA, FDFT1, GREM1, AHCYL1, CPM, CWF19L2, SLA, PHLDA2, H2BC5, LIPA, ATP5MC3, THBS2, PPAT, AHSA1, KCNS3, FOXC2, SHKBP1, WDR19, SLCO2B1, SALL1, ZNF559, H2AJ, GLIPR1, ACSBG1, BAG3, FLI1, DNA2, MT1G, SDC4, S100B, UFL1, SFN, USP6NL, KCNH8, CAV1, GJB6, RND3, MLC1, CCL2, ATF4, ZNRF3, RGS20, DNALI1, SRD5A3, PTPRE, KHDRBS2, HSD11B1, PDS5B, FHL2, PML, PPP3R1, NID1, DPYSL5, GPR6, GLRX, GRAMD2B, TXNIP, SRGN, PDE4DIP, PWWP3B, EMCN, ITGAM, ADCYAP1, PVALB, TAC1, ASCL2, LMO2, SRCIN1, KICS2, ITGB2, CITED2, LPCAT2, PTPRR, DUSP1, UGT8, JPH1, MT2A, SH3PXD2A, MLF1, EPM2A, STK17B, APBB1IP, GIMAP8, GFPT2, DOCK10, DNAJC6, OLR1, C8orf34, DOCK8, DCT, EMX2, CDKN1A, AMFR, SLC16A2, HEBP2, MT1X, MT1E, C1QA, EEF2K, XPO1, HEPH, FBXO9, SPRED2, DUSP5, KCNK1, NPY1R, CAMK1, SLC25A18, MAFB, HAUS6, EPHX1, KCNJ16, ITGB8, TRIM13, CEP152, TGFBR2, GADD45B, BDH2
